Paper: PMC12354888 (part 3 of 4)
Gene lists read by software from the paper's tables and supplementary files (Rummagene). Names were converted to human gene symbols, whatever the organism studied; row order is not kept.

Column: 41467_2025_62995_MOESM6_ESM.xlsx-Figure_3C-Primed_gene_in_APOE4_astrocytes
Genes (583): A4GALT ABCG1 ABTB2 ACP2 ACSBG1 ACSL5 ADAMTS3 ADAMTSL3 ADAP1 AFF1 AGRN AIM2 AKAP3 AKAP7 AKIRIN2 ALPK1 AMBRA1 AMER1 ANGPTL1 ANKEF1 ANKRD33B ANO5 ANTXR2 APOBEC3B APOBEC3C APOBEC3D APOBEC3F APOBEC3G APOL1 APOL3 APOL6 ARAP2 ARHGAP17 ARHGAP20 ARHGAP26 ARHGAP27 ARHGAP29 ARHGAP42 ARHGEF3 ARID4B ARMCX1 ARRDC3 ATAD2 ATP8A1 AUTS2 BAHCC1 BATF2 BBX BCL2L13 BCL3 BCO1 BEND3 BET1 BHLHE41 BIRC3 BLOC1S3 BMPR1A BRCA2 BRIP1 BST2 BTG1 BTN3A1 BTN3A2 BTN3A3 BUB1 C11orf68 C11orf96 C1GALT1 C2CD5 C2orf66 C3AR1 C4A C4B C4orf33 CA2 CACNG8 CALHM5 CARD16 CASP1 CASP4 CCDC160 CCDC69 CCDC71L CCDC88C CCL20 CCL5 CCNA1 CCSAP CD38 CD82 CD83 CDC25B CDC42EP2 CDK18 CDO1 CEACAM1 CEBPB CEBPD CENPH CEP350 CES2 CFH CGAS CH25H CHEK2 CHST11 CKAP2 CLEC2B CLMP CMPK2 CNKSR2 CNOT6L CNTN2 COXFA4L3 CPEB2 CPEB3 CPT1A CREBRF CRISPLD2 CSF1 CSTB CTSO CTSS CX3CL1 CXCL1 CXCL10 CXCL11 CXCL13 CXCL2 CXCL3 CXCL5 CXCL6 CXCL8 CYLD CYP2J2 DBF4B DDX60 DENND2D DGLUCY DHX36 DHX58 DLL1 DOCK9 DTX3L DUSP6 EBAG9 ECT2 ELAVL2 ELK1 ELOVL2 ELOVL7 EPHA7 EPS8 EPSTI1 ERAP1 ERAP2 EREG ERICH3 ETNK1 ETS2 ETV7 FAM111A FAM120C FAM124A FAM135A FAM162B FAM241A FAM53A FAM53B FANCM FAT4 FBXL14 FBXO5 FLI1 FNDC3A FOXN2 FOXO1 FOXO3 FRMD3 FUT4 FYCO1 GABRE GABRQ GADD45A GATA3 GBP4 GCA GCH1 GCNT2 GCNT4 GGPS1 GJD3 GKAP1 GLRX GMPR GNG11 GOLM1 GPBP1 GPR155 GRK5 HERC6 HGF HIPK2 HIVEP2 HLA-DOB HLA-E HNF4G HPSE HSH2D ICAM4 ID2 ID4 IFI30 IFI44 IFI44L IFIH1 IFIT2 IFIT3 IFITM1 IFITM3 IFNGR1 IKBKE IKZF2 IL15RA IL18R1 IL1RAPL1 IL34 IL4I1 IL6 IL7 IL7R INAVA IQGAP2 IRAK2 IRF2 IRF2BPL IRF6 ISG20 ITGA2 ITGA6 ITM2B JADE2 JAK2 KCNA1 KCNN3 KCNT2 KDM2A KDM6A KIAA0040 KIAA0513 KLF11 KREMEN2 KYNU L1TD1 L3MBTL4 LAG3 LAMP3 LARP7 LEF1 LGALS9 LHFPL1 LIFR LMO2 LMO4 LOC728743 LPAR1 LPIN1 LPIN2 LRCH1 LRRC4C LY6E LYN LYSMD2 MAB21L2 MAFB MAML2 MAP2 MAP2K6 MAP3K8 MAT2B MAX MBOAT1 MCOLN2 MDGA1 MDM2 MECOM MEF2C MELK METTL4 MGAT4A MGLL MIA3 MIS18BP1 MKRN1 MLLT3 MOB3B MOV10 MRPL44 MSC MSX1 MTF2 MTTP MVB12A MX2 MYCBP2 N4BP2L1 N4BP2L2 NAMPT NASP NCOA1 NCOA7 NECAP1 NEMP1 NFATC3 NFE2L2 NFE2L3 NFKB2 NFKBIA NFKBIE NFKBIZ NIBAN1 NINJ1 NKD1 NOD2 NR3C1 NRG2 NRIP1 NRN1 NT5C3A NTNG2 NTRK2 NUDCD2 NXT2 OAS1 OAS2 OAS3 OASL ODF2L OGFRL1 ORC6 PABIR3 PARP10 PARP11 PARP12 PARP8 PARP9 PCDH17 PCMTD1 PCNA PDGFRL PDXK PDZD2 PELI1 PEX11B PHACTR1 PHACTR4 PI4K2B PIGV PIK3AP1 PIWIL4 PKIB PLA1A PLA2G4C PLAAT3 PLAAT4 PLEKHH1 PLEKHH2 PLEKHO2 PLK4 PLLP PLSCR1 PML PNRC1 PODXL POLA2 POU3F2 PPM1K PPP4R4 PRDM8 PRKCQ PRLR PRMT2IP PROX1 PSEN2 PSMA6 PSMB9 PSMF1 PTGIR PTGS2 PTK2B PTN PTTG1 PTX3 QKI QSER1 RAB12 RAB39A RAB9A RABGAP1L RASGEF1B RASGRP3 RASSF5 RBM43 RBMS2 RDX REL RELB RESF1 RET RFX5 RGL1 RHOH RIC1 RICTOR RIMS2 RIPOR2 RIPOR3 RMI1 RNF114 RNF13 RNF138 RNF144B RNF213 RORB RPS6KA5 RSAD2 RTP4 RUMY2 SACK1B SAMD9 SAMD9L SAMHD1 SAT1 SCARB2 SCIN SDCBP SELENOO SEMA3A SEMA4D SERPING1 SERTM2 SGPP2 SH2B3 SIDT1 SIX1 SKA1 SLAMF8 SLC15A3 SLC16A1 SLC25A30 SLC2A12 SLC2A13 SLC35F1 SLC37A1 SLC43A3 SLC6A6 SLC71A1 SLC9A8 SLCO5A1 SLFN12 SMCHD1 SMIM14 SMTNL1 SNRK SNTB1 SNX2 SOBP SOD2 SOS1 SP140L SPATA13 SPTLC2 SQOR SRGAP1 SRGAP2B SRGAP2C ST6GAL1 STAMBPL1 STAP2 STAT1 STAT5A STAT6 STIL STX11 STX18 SUSD6 SYCP2 SYNPO2 SYTL3 TAF4B TAF8 TAPBP TARBP1 TASOR2 TBK1 TBX1 TCF4 TCF7L1 TCIM TEK TENT2 TENT4A TENT5A TFPI2 TGIF1 TGM1 THEMIS2 TIFA TIMELESS TIPARP TJP2 TK1 TLR2 TLR3 TLR4 TMBIM4 TMEM123 TMEM140 TMEM171 TMEM229B TMEM268 TMEM60 TMEM74 TMPO TNFAIP2 TNFAIP3 TNFAIP6 TNFRSF14 TNFRSF18 TNFRSF9 TNFSF10 TNFSF13B TNFSF18 TNIP1 TRAFD1 TRANK1 TREX1 TRIL TRIM34 TRIM38 TRIM47 TRIM5 TRIM56 TRPC3 TSPAN5 TXNIP TYK2 TYMP UBA7 UBALD2 UBD UBE2L6 UBR2 UHMK1 UNC5C USP28 USP33 UVRAG VASH2 VSIG10L WDFY1 WHAMM WHRN WTAP WWC3 XAF1 XRN1 ZC3H12A ZC3H12C ZCCHC2 ZDHHC17 ZFP36L1 ZFP36L2 ZFYVE26 ZIC1 ZMIZ2 ZNF107 ZNF189 ZNF217 ZNF273 ZNF462 ZNF704 ZNF804A

Column: 41467_2025_62995_MOESM6_ESM.xlsx-Figure_3G-Only_in_Up_by_Aβ42_before_priming_in_APOE4_astrocytes_790_genes
Genes (764): AARS1 AATF ACBD6 ACLY ACTA2 ADAM12 ADAMTS14 ADAMTS16 ADGRF4 ADGRG6 ADK ADORA1 ADORA2B AEBP1 AFF3 AGTR1 AKR1A1 ALDH4A1 ALKBH2 ANKRD1 ANO4 ANOS1 ANTKMT ANXA2 ANXA5 AP1S2 AP3M2 APEX1 AQP3 ARFGAP1 ARHGEF1 ARL4C ARMC6 ARMCX6 ARMH4 ATAD3A ATF4 ATP13A2 ATP6V1G1 AVPI1 AZIN2 B3GALT1 B4GALNT3 B4GALNT4 B4GALT2 BAK1 BASP1 BBC3 BCAT1 BGN BMPR1B BOD1 BZW2 C1QL2 C1orf159 C5orf46 C8orf58 CALB2 CALU CALY CAMSAP3 CAP2 CAPG CARS2 CASP6 CAVIN1 CCDC124 CCDC137 CCDC3 CCDC80 CCL2 CCL28 CCNB1IP1 CCNE1 CD151 CD24 CD276 CD9 CDC26 CDH3 CDHR1 CDKN1C CDKN2A CDKN2B CDON CDR2L CEACAM19 CEMIP CENPV CEP89 CETN2 CFAP45 CFL1 CHCHD1 CHCHD6 CHEK2 CIART CILP2 CITED1 CLEC18A CLEC18B CLIC6 CLIP4 CLN8 CLSTN2 CLTA CMTM7 CNIH3 COL11A1 COL12A1 COL1A1 COL26A1 COL4A1 COL4A2 COL5A1 COL8A2 COL9A2 COLGALT1 COMMD7 COPS9 COX7A2L CRACDL CRIP2 CRY1 CSDC2 CSF1R CSNK1G2 CSPG4 CSRP2 CTHRC1 CTNND2 CTSB CTU1 CTXN1 CXCL14 CXCR4 CYB5R3 CYP26A1 DAD1 DBI DBN1 DCAF4 DEF8 DES DHX37 DIP2C DNAJC8 DNMT3B DOCK9 DOK7 DPCD DPYSL3 DRAXIN DRD4 DRP2 DSTN DYRK3 DYSF ECHS1 ECM1 EDIL3 EEF1A1 EEF1B2 EEF1D EEF1G EEF2 EFHD1 EFNA3 EGR2 EIF3F EIF3I EIF4B EIF4EBP1 EIF4H ELFN1 ELN EMP1 ENO1 ENTPD7 EPS15L1 EPS8L1 ERC2 ERG ERVMER34-1 ETV2 F13A1 FABP7 FAM50A FAM76A FAP FARP1 FBLL1 FBXL12 FBXO17 FDX2 FGFBP3 FGFR3 FGFRL1 FIBCD1 FILIP1L FNDC1 FNDC4 FNDC8 FOXK2 FOXS1 FRMD5 FRMD8 FSTL1 FSTL3 FZD5 FZD8 GABRA5 GADD45B GALNT13 GALNT15 GALNT16 GALNT17 GALNT2 GAP43 GASK1B GCSH GDF10 GDF6 GEMIN2 GGCT GIPC1 GJA1 GJB2 GJC2 GLIPR2 GLRX3 GLS GNAS GPC4 GPR132 GPR85 GPRC5B GRHL3 GSTM3 GSTO1 GSTP1 GTF2F2 GTF2H1 GTF3A GTPBP6 GUCY1A1 GXYLT2 GYG2 GZF1 H3-3A HAPLN3 HAVCR2 HDGFL2 HES1 HK1 HKDC1 HMCES HMCN1 HMGB3 HNRNPK HOPX HR HSCB HSD3B7 HSDL1 IBSP ICE1 IER2 IER3 IER5L IFITM10 IFRD1 IGFBP3 IGFL2 IGFL3 IGSF9 IL16 IL17D IMP4 INAFM2 ING1 INHBB INPP5A IQCK IRS4 ISLR ITGA11 ITGA4 ITGA7 ITGB1 ITGB4 ITGB5 ITK ITPR3 IVNS1ABP JAG2 JDP2 JMJD6 KANK4 KAT8 KCNH1 KCNJ10 KCNJ8 KCNK6 KCNN4 KIAA1549L KIF1C KIF26B KIF3C KIFAP3 KIFC3 KIT KLF2 KLHDC8A KNOP1 KPNA2 LDLRAD4 LEF1 LEMD1 LFNG LHX2 LIF LIMK2 LMCD1 LOX LOXL1 LOXL2 LPAR2 LPAR4 LPCAT2 LPCAT4 LRATD2 LRP8 LRRC15 LRRC59 LRRN1 LRRN3 LSM4 LSM7 LUM LYPLA2 LZTS2 MAD1L1 MAF1 MAP1LC3A MAP1LC3B MAP2K3 MAP3K7CL MAP6D1 MAZ MCRIP1 MCRIP2 MDFI MDH2 MEST METTL24 MEX3B MFAP2 MFAP5 MFSD2A MIIP MLXIP MMP11 MMP14 MMP15 MMP2 MMP8 MOSPD2 MPST MRPL12 MRPL14 MRTO4 MXRA5 MYCN MYL6 MYL6B MYL9 MYOCD MYRF NACA NAGK NAIF1 NANP NANS NCF2 NCS1 NDST1 NDUFAF2 NDUFB2 NEDD4L NFIL3 NGF NKAIN4 NKX6-2 NLE1 NME2 NME4 NOCT NOG NOP10 NOP53 NOP56 NOTCH1 NOTUM NOX4 NPAS3 NPM1 NPY1R NR3C2 NSMCE2 NT5DC2 NTM NTRK3 NUAK1 NUBP2 NUMBL NUPR1 OLFML2A OSBPL10 P3H4 P4HA2 PAK1IP1 PALM PCDH1 PDGFB PDLIM4 PDRG1 PEBP1 PFKFB4 PFN1 PHETA1 PHF23 PHGDH PHLDA3 PHPT1 PIAS4 PIEZO2 PIK3C2B PIM1 PIPOX PITPNM3 PLA2G15 PLAT PLAU PLEKHO1 PLP1 PLPP4 PLPPR3 PMEPA1 PMM2 PMP22 PNP PODNL1 PODXL POFUT2 POLB POMT2 POP1 PORCN POSTN POU2F2 PPIA PPP1R14B PPP1R15A PPP1R3B PRDX5 PRELID1 PRICKLE1 PRPS1 PRR36 PRR5 PRRX1 PRSS23 PRSS35 PSMD8 PSMG1 PTDSS1 PTK7 PTPRB PTPRE PTPRU PXDC1 PYCR1 RAB24 RAB40C RAC3 RACK1 RAI1 RALA RARA RARRES2 RARS1 RASGRF2 RASSF2 RBM38 RBP1 RCAN2 RCN3 RDH11 RFLNB RFTN1 RGS10 RGS16 RGS3 RHOA RHOB RHOD RIT1 RNASE4 RNF187 RNFT2 ROBO2 RPL10 RPL10A RPL12 RPL13 RPL13A RPL18 RPL22 RPL22L1 RPL23 RPL23A RPL24 RPL26 RPL27 RPL27A RPL29 RPL3 RPL31 RPL32 RPL34 RPL35A RPL37A RPL39 RPL4 RPL5 RPL6 RPL7 RPL7A RPL8 RPL9 RPLP0 RPLP1 RPLP2 RPS10 RPS11 RPS13 RPS14 RPS15A RPS16 RPS17 RPS18 RPS19BP1 RPS2 RPS20 RPS21 RPS23 RPS24 RPS25 RPS27 RPS27A RPS3 RPS3A RPS4X RPS5 RPS6 RPS7 RPS8 RPS9 RPSA RPSA2 RPUSD1 RRS1 RSL1D1 RYK S100A10 S100A11 S100A2 S100A4 S100A6 SAC3D1 SAMD11 SDC1 SDHAF1 SEC13 SEC61B SEC61G SEH1L SELENOW SEMA7A SEPTIN5 SEPTIN8 SERF1B SERGEF SERPINH1 SERTAD4 SET SFRP4 SFXN3 SH2D5 SH3BGRL3 SH3BP4 SH3BP5 SH3PXD2A SHANK2 SHMT2 SIGLEC15 SIK1 SIVA1 SLBP SLC14A1 SLC20A1 SLC25A1 SLC25A3 SLC25A38 SLC25A6 SLC26A6 SLC27A6 SLC29A1 SLC29A2 SLC29A4 SLC35D4 SLC36A4 SLC38A12 SLC38A5 SLC39A1 SLC39A7 SLC75A1 SLTM SMAD7 SMCO4 SMG5 SMG9 SMYD3 SNAI3 SNAP91 SNAPC2 SNRPA1 SNRPD2 SNRPF SNURF SNX25 SOCS3 SOX5 SOX8 SPATA24 SPECC1 SPON1 SRM SSR2 ST3GAL4 ST6GAL2 ST6GALNAC3 ST8SIA6 STK17A STK25 STMN2 STX10 STX4 STX8 SUGCT SUSD4 SWAP70 SWI5 SYNPO SYTL2 SYTL5 TAGLN TAGLN2 TAGLN3 TARS1 TBC1D12 TBC1D2 TDRKH TEAD4 TENT5B TFAP2C TH THBS2 THBS3 THNSL1 THOP1 THY1 TIGD5 TIMM17A TIMP2 TM2D3 TMC6 TMCC2 TMED9 TMEM117 TMEM158 TMEM160 TMEM169 TMEM178A TMEM183A TMEM258 TMEM44 TMEM92 TMSB15A TNC TNFRSF10D TNFSF9 TNIP2 TP53INP2 TPM1 TPM2 TPRG1L TPST1 TPST2 TRIM2 TRIM3 TRIM37 TRIM65 TRMU TSPAN12 TSPAN7 TSPO TUBA1A TUBA1B TUBA1C TUBB TUBB2A TUBB2B TUBB3 TUBB6 TVP23C-CDRT4 TXN TXNDC5 UBA52 UBAC2 UBAP2 UBE2E2 UBE3D UBE4B UBL4A UCN2 UPF3B UQCC2 VASH1 VASN VEGFA VIM VLDLR VPS37B VWA1 WDR12 WDR74 WDSUB1 WNK1 WNT7B WSB2 YARS1 YBX1 YKT6 ZFAND2B ZHX2 ZNF579 ZNF581 ZNF600 ZNF830 ZNF853 ZNHIT2 ZSCAN5A

Column: 41467_2025_62995_MOESM6_ESM.xlsx-Figure_3G-Overlapped_genes_276_genes
Genes (268): ACACA ACAT2 ADM AGAP3 AGPAT4 AHNAK2 AK5 AKAP8L ANGPTL2 AP5Z1 ARHGAP24 ARL8B ARMC9 ARMCX1 ARPP21 ASPNAT ATCAY ATP6V0D1 ATP6V0D2 ATP6V1B2 ATP6V1C1 BAG1 BAIAP2 BEAN1 BHLHE40 BHLHE41 BRI3 C11orf96 C1orf35 CADM1 CAMKK1 CBARP CCDC51 CCNJL CDK4 CDKL2 CDX1 CEMP1 CERS1 CHKA CITED4 CLCN5 CLCN6 CLCN7 CLIP2 CLTCL1 CMTM3 COL2A1 COPRS CPEB1 CPNE5 CRACD CTSH CXCL12 CXXC5 CYB5B CYP51A1 CYTH3 DDX39A DENND10 DHCR24 DHCR7 DIO2 DOK5 DUSP3 DVL2 EBP EFNA2 EHMT2 ELOVL6 ENTREP3 EPHB3 ERG28 EZR FABP3 FADS1 FADS2 FAM117A FAM174B FASN FDFT1 FDPS FLCN FLYWCH1 FN3K FNIP1 FRAT2 FST GDF15 GET4 GJA3 GNPDA1 GOT1 GPR137B GPR153 GRINA HAGHL HES6 HIP1R HMGCR HMGCS1 HMGXB3 HNRNPF HS1BP3 HSD17B14 HSD17B7 IDH1 IDI1 IGDCC3 IL21R INSIG1 ISLR2 ITPKB JUND KCNS3 KDSR KLF4 LCNL1 LDLR LIPG LITAF LMO1 LPIN1 LRRC20 LRRC32 LRRC4B LSS MAF MBD3 MBP MCHR1 MCOLN3 METRNL MGLL MID1IP1 MLPH MMAB MPV17L2 MREG MRPL34 MSMO1 MVD MVK MYO1E NCR3LG1 NDP NEK6 NELL2 NEU1 NOAZFP NPC1 NRARP NSDHL OLFML2B PALB2 PALMD PANK1 PCSK9 PCYT2 PDP2 PDZRN3 PFKFB2 PGF PGP PGPEP1 PI4K2A PIM2 PIP4K2A PIP4P1 PLA2G3 PLEKHF1 PLEKHM1 PLEKHM2 PNMA6A PNPLA3 PPP1R10 PPP1R37 PRDM16 PTGIS PTPN23 PTPRR RAB29 RAB32 RAB33A RAB3IL1 RAB7A RASL11B RIMOC1 RITA1 RNF185 RPP25 RPRM RRAGC RRAGD RTN4IP1 RTN4R SBK1 SC5D SCD SEPTIN3 SF1 SH3BP1 SLC11A2 SLC16A13 SLC17A5 SLC25A13 SLC25A33 SLC2A3 SLC2A6 SLC36A1 SLC38A7 SLC43A1 SLC66A1 SLC6A8 SLCO4C1 SNX30 SNX8 SPATC1L SPG21 SPHK1 SPIRE1 SPNS1 SPRING1 SPSB1 SQLE SQSTM1 SREBF1 SREBF2 STARD10 STARD4 STARD9 STRIP2 STX3 SV2A SYNE3 SYT14 TAMALIN TCEAL9 TFRC TIMM44 TINCR TKT TLCD3A TMEM102 TMEM86A TMEM97 TNS3 TOLLIP TRIB3 TSNARE1 TSPAN10 U2AF2 UAP1L1 UPP1 VAC14 VAT1 VPS18 VPS26A WBP2 WDR81 WNT11 WNT4 WSCD1 ZBTB2 ZNF316 ZNF423 ZNF48 ZNF697

Column: 41467_2025_62995_MOESM6_ESM.xlsx-Figure_3G-Only_in_Up_by_Aβ42_after_priming_in_APOE4_astrocytes_1357_genes
Genes (1331): ABAT ABCA1 ABCA7 ABCB5 ABCB9 ABCC1 ABCD1 ABCD4 ABCF1 ABCG1 ABHD2 ABHD4 ABHD6 ABR ACACB ACAD10 ACO2 ACP2 ACSBG1 ACSF2 ACSL1 ACSL3 ACSS1 ACSS2 ADA ADAMTS18 ADAMTS20 ADAMTS3 ADAR ADCY2 ADCY8 ADCYAP1R1 ADD2 ADD3 ADGRB2 ADGRB3 ADGRG1 ADGRL1 ADIPOR2 AGO1 AGRN AGT AKAP1 ALAS1 ALDH1A1 ALDH1L1 ALDOC ALG3 ALK ALPL ALX3 AMBRA1 AMD1 AMDHD2 AMPH ANK2 ANKHD1-EIF4EBP3 ANKRD10 ANKRD24 ANKRD34A ANPEP AOC2 AP1AR AP3D1 APCDD1 APLN APOBEC3B APOBEC3D APOC1 APOE APOL1 APOL2 ARAP1 ARFGEF2 ARHGAP33 ARHGAP6 ARHGEF10L ARHGEF11 ARHGEF17 ARHGEF3 ARHGEF6 ARID1B ARK2C ARRB1 ARSL ASAH1 ASB13 ASB6 ASF1B ASS1 ASTN1 ASXL2 ATG2A ATG3 ATP1A1 ATP1A2 ATP1A3 ATP1B1 ATP1B2 ATP2B1 ATP6V0A1 ATP6V0C ATP6V0E2 ATP6V1A ATP6V1E1 ATP6V1F ATP6V1H ATP8A1 ATPAF2 ATXN2L ATXN7L2 AURKA AURKB AUTS2 AVPR1B B2M B4GALT5 B4GAT1 BAALC BACE2 BAHCC1 BBOX1 BCAN BCL2L11 BCL6 BCL7A BCOR BDH1 BEX2 BIN1 BLOC1S3 BLVRB BMF BMP7 BOC BPI BRINP1 BSG BST2 BTBD17 BTG1 BTN3A1 BTN3A2 BTN3A3 BUB1B C1QTNF1 C1R C1S C1orf21 C1orf226 C20orf96 C3orf62 C7 CA11 CA12 CA14 CA2 CABLES1 CABLES2 CACNG7 CADM3 CADPS2 CALHM2 CAND2 CAPN3 CARD16 CASP1 CASP4 CASTOR1 CBFA2T2 CBX6 CBX7 CBX8 CC2D1A CC2D1B CCDC102B CCDC106 CCDC120 CCDC163 CCDC177 CCDC74A CCDC85A CCDC88C CCDC97 CCL5 CCN5 CCNA1 CCNF CD320 CD36 CD74 CD82 CDC25B CDC42EP4 CDCA3 CDCA5 CDCA7L CDH13 CDH20 CDH4 CDK18 CDK20 CDK5 CDKN2C CDKN3 CDT1 CEBPB CELSR2 CEND1 CENPC CENPF CENPM CENPU CEP162 CEP19 CEP250 CERS4 CERT1 CES2 CFAP90 CFB CHAF1A CHCHD10 CHCHD3 CHD7 CHN2 CHRDL1 CHRM3 CHRM4 CHRNA7 CHST11 CHST6 CIC CIMAP3 CISH CIT CKAP2L CLCN4 CLEC2B CLMB CLN3 CLN6 CLSPN CLU CLUH CMPK2 CNDP2 CNNM2 CNNM3 CNPY3 CNRIP1 CNTFR COA7 COL14A1 COL18A1 COL5A3 COL9A1 COLGALT2 COPS8 COQ8A CORO2B CPEB2 CPNE7 CPT1C CPVL CPXM1 CPZ CREBRF CROCC CRTAP CRYAB CSF1 CSK CST3 CSTB CSTF2T CTDSP2 CTNS CTSA CTSC CTSD CTSL CTSV CUL7 CUL9 CX3CL1 CXCL16 CXCL9 CXXC4 CYB5R5 CYBRD1 CYGB CYP27A1 CYSRT1 CYSTM1 CYYR1 DAB2 DAB2IP DAPK2 DAZAP2 DBP DCLK1 DDIT4 DDIT4L DDX11 DDX25 DDX55 DENND2A DENND4B DGAT2 DGLUCY DHRS3 DHX58 DIP2B DIPK1B DLG2 DLGAP5 DLK1 DMBX1 DNAJC13 DNASE2 DNER DNMT1 DOCK11 DOCK4 DPP4 DPP7 DPYSL2 DTNA DTNBP1 DTX1 DUSP15 DUSP2 DYNC2H1 DYRK1B E2F8 EBF1 ECE2 ECEL1 EDNRB EEIG1 EEPD1 EGFR EGLN2 EIF4EBP2 ELAPOR1 ELF1 ELOVL4 ELOVL5 ENO2 ENPP2 EPAS1 EPB41 EPG5 EPHA4 EPHA5 EPHA7 EPHB1 EPOR EPSTI1 ERBB4 ESF1 ESPL1 ESR2 ESRRG ETV5 EVA1C EVC EXTL3 F10 F8A1 F8A2 FABP4 FAHD1 FAIM2 FAM110B FAM111B FAM124A FAM13A FAM171A2 FAM174C FAM181B FAM193B FAM20C FAM222A FAM53B FAT3 FAT4 FBLN1 FBLN2 FBLN7 FBXL14 FBXO10 FBXO15 FBXO6 FCGRT FEN1 FEZ1 FGF11 FGFR1 FGFR2 FHIT FIBIN FKBP5 FKBPL FMN1 FMN2 FMNL2 FMNL3 FNIP2 FOXM1 FOXP4 FOXRED2 FRMD4B FRZB FTH1 FTL FUCA1 FXYD6 GAA GAD1 GADD45G GAL3ST3 GALNS GALNT10 GAS7 GATA3 GBA1 GCLC GDF11 GEM GFRA1 GGA2 GGT1 GGT5 GIGYF1 GIGYF2 GIT1 GLB1 GLI3 GLMP GLUD2 GLUL GMNN GMPR GNB3 GNG7 GNPTG GNS GOLGA4 GOLIM4 GPATCH3 GPC3 GPI GPKOW GPM6A GPM6B GPNMB GPR37 GPRC5A GPRIN3 GPX4 GRAMD1B GRAMD4 GREB1 GREB1L GRIA2 GRIA4 GRIN2A GRK4 GRM8 GRN GSE1 GSR GSTM4 GTF2IRD1 GTF3C1 GTSE1 GUSB GYPC H1-10 H2AC11 H2AC25 H2AC6 H2AC8 H2AX H2BC11 H2BC12 H2BC5 H3C6 HAUS8 HCN2 HDAC5 HECA HERC5 HERC6 HEXA HEY1 HEYL HFE HIF3A HIP1 HJURP HLA-A HLA-B HLA-C HLA-DMA HLA-DRB1 HLA-E HLA-F HLA-G HLX HMGA2 HMGB2 HMGCL HMOX1 HOMER3 HPS3 HS2ST1 HS3ST1 HSPA4 HTRA3 HUNK ICAM1 ID2 IDO1 IDUA IER5 IFI16 IFI27 IFI30 IFI35 IFI44 IFI44L IFI6 IFIH1 IFIT2 IFITM1 IFITM2 IFITM3 IGDCC4 IGF1 IGF2R IGFBP6 IGFBPL1 IKZF4 IL1R1 IL34 IL4R IL7 IMP3 INAVA INCENP INKA1 INSM1 INTS3 INTS5 IP6K1 IP6K3 IPO13 IQGAP2 IQGAP3 IRAK3 IRF2BPL ISG15 ITGA10 ITGA6 ITPK1 ITPR1 ITPRIP JADE2 JAKMIP2 JMJD1C KANK1 KANK2 KAT5 KAT7 KBTBD7 KCNA4 KCNC3 KCND2 KCNN3 KCTD12 KCTD16 KDM2B KDM4D KHSRP KICS2 KIF11 KIF15 KIF18B KIF1A KIF20A KIF21A KIF22 KIF26A KIF2C KIF4A KIFC1 KLC4 KLF15 KLHDC8B KLHL13 KLHL14 KLHL24 KLHL26 KLHL29 KLHL3 KLHL41 KNDC1 KREMEN2 KYAT1 LACTB2 LAGE3 LAMA1 LAMA2 LAMC3 LAMTOR3 LAP3 LARP1 LCOR LDB1 LDB2 LDLRAD3 LDLRAP1 LGALS3 LGALS3BP LGALS9 LGALSL LGI1 LGI3 LHFPL2 LHFPL6 LIAT1 LIMD1 LIMK1 LMNB1 LMO2 LPIN2 LPL LRATD1 LRFN4 LRFN5 LRP3 LRP5 LRRC1 LRRC37B LRRC3B LRRC4 LRRC45 LRRC58 LRRN2 LRRN4CL LRRTM1 LSAMP LSMEM1 LURAP1L LY6E LY75 LY96 LYN LYNX1 M6PR MADD MAFB MAFG MAGEL2 MAN1C1 MANBA MANEAL MAP2 MAP2K6 MAP3K8 MAP3K9 MAPK10 MAPK13 MAPK8IP2 MAPKAPK3 MARVELD3 MASP1 MATN2 MCCC1 MCF2L MCM2 MCOLN1 MCTP1 MDGA1 MDK MECOM MED28 MED9 MEGF11 MEIS1 MELTF MEPCE MERTK METRN MFAP4 MGAT5 MGP MGST1 MICB MIEF1 MIGA2 MIMS1 MIS18BP1 MKI67 MLLT1 MLLT3 MLLT6 MLST8 MLYCD MME MMP7 MN1 MNT MPDZ MPZ MRPL2 MRPS11 MRPS18B MRPS34 MSH2 MSI1 MTFP1 MTHFR MTSS1 MTUS1 MUL1 MX1 MX2 MYH14 MYLIP MYO10 MYO3A N4BP2L1 NAALAD2 NAGLU NAGPA NAGS NAMPT NAPA NAPRT NAV2 NCALD NCAPD2 NCAPD3 NCAPG NCAPH NCKAP5 NDST4 NEIL3 NEMP1 NEUROG1 NEUROG2 NFATC4 NFE2L1 NFIC NGLY1 NHERF1 NHLH1 NHLRC3 NIBAN1 NID2 NINJ1 NINL NKAIN2 NMB NMU NOS1AP NOS2 NPAS2 NPC2 NPIPA1 NPIPB3 NPIPB4 NPNT NPTX2 NPTXR NPY NPY5R NQO1 NR2F2 NRCAM NRGN NRN1 NRROS NSMF NTNG1 NTNG2 NTRK2 NUDT4 NUF2 NUP210 NUSAP1 NXPH1 NYNRIN OAF OAS1 OAS2 OAS3 OBSCN OBSL1 OGDHL OLFM2 ORAI3 OSBP2 OSBPL3 OSBPL6 OSGEPL1 OTUD1 OTX1 OTX2 OXNAD1 P2RY1 P4HA3 PAFAH1B3 PAPLN PARD6A PARM1 PARP10 PARP12 PARP14 PARP6 PATL1 PATZ1 PBK PBX1 PCBP1 PCBP3 PCDH17 PCDH18 PCDH8 PCDHAC2 PCF11 PCGF2 PCIF1 PCNT PCP4 PDGFRL PDK2 PDPR PDXK PDZRN4 PEBP4 PELI1 PELI2 PELP1 PEPD PER3 PGAP4 PGAP6 PHACTR1 PHF21B PHF3 PI4KA PIF1 PIGQ PIGT PIK3AP1 PIK3R1 PIMREG PIP5K1B PITPNC1 PKD1L2 PKDCC PLA2G4A PLA2G6 PLAAT3 PLAAT4 PLAC9 PLCD4 PLCL2 PLCXD1 PLEKHA2 PLEKHA6 PLEKHH3 PLEKHO2 PLIN2 PLPP2 PLPP3 PLPPR1 PLPPR4 PLPPR5 PLTP PLXDC1 PLXNC1 PNMA8B PNMT POC5 PODN POLE POLR2A POLRMT POR POU3F2 PPARD PPARG PPARGC1A PPARGC1B PPEF1 PPFIBP2 PPIF PPM1B PPM1H PPP1R14C PPP1R1B PPP2R2B PRAG1 PREX1 PRMT2IP PRPSAP1 PRR12 PRR15 PRXL2A PSAP PSD PSD2 PSEN2 PSMB8 PSMB9 PSME1 PTGDS PTGES PTP4A3 PTPN4 PTPRJ PTPRN PWWP2B PYGM QPRT RAB11FIP3 RAB17 RAB27B RAB3A RAB9A RACGAP1 RAD23A RADX RALGAPA2 RANBP3L RAP1GAP RASA4 RASAL2 RASD2 RASL10B RASSF10 RASSF5 RBPMS2 RCBTB1 RCC2 RCOR2 RDH10 RDH13 RECQL4 RELT RENBP REPIN1 REPS2 RERE RESF1 RETREG2 RGL2 RGS2 RHBDL3 RILP RILPL2 RIPK4 RIPOR1 RMND1 RNASEH2A RND3 RNF114 RNF144A RNF157 RNF168 RNF208 RNF213 RNF220 RNF44 RNMT RPRD2 RPS6KA2 RRM2 RTN4RL1 RTN4RL2 RUNX1T1 RXRA S100B SAFB2 SAMD5 SAMHD1 SAP130 SAP30L SAPCD2 SASH1 SAT1 SAT2 SCAF4 SCAMP4 SCAMP5 SCAND1 SCARB1 SCARB2 SCG2 SCLY SCPEP1 SCUBE1 SDCBP SDK2 SELENOP SEMA3F SEMA4B SEMA4D SEMA6B SEMA6D SEPTIN9 SERINC5 SERPINF1 SERPING1 SERPINI1 SETDB2 SEZ6L2 SFRP2 SFRP5 SGO1 SGO2 SGSH SH2B3 SH3KBP1 SH3PXD2B SHC2 SHFL SHISA2 SHPK SIAH3 SIPA1L2 SIPA1L3 SIRPA SIX5 SKIDA1 SLC12A7 SLC19A1 SLC22A23 SLC25A23 SLC25A30 SLC25A44 SLC25A5 SLC26A11 SLC31A1 SLC35B2 SLC35E2B SLC35F1 SLC38A6 SLC39A11 SLC39A8 SLC41A1 SLC43A3 SLC44A1 SLC44A5 SLC45A3 SLC4A10 SLC4A4 SLC61A1 SLC67A1 SLC6A15 SLC6A16 SLC6A6 SLC71A1 SLC7A2 SLC7A8 SLC9A1 SLC9A8 SLC9A9 SLFN11 SLITRK3 SLITRK5 SLITRK6 SMARCD2 SMCR8 SMIM29 SMO SMOC1 SMPD1 SNCA SNCAIP SNN SNRNP70 SNTA1 SNX2 SNX9 SOAT1 SOX12 SOX13 SOX4 SOX9 SP140 SP8 SPAG5 SPARCL1 SPART SPATS2L SPC25 SPINK2 SPON2 SPPL3 SPRY1 SQOR SRGAP3 SRPX SSTR2 ST3GAL5 ST3GAL6 ST6GAL1 ST7 ST8SIA2 ST8SIA4 STARD3 STAT1 STAT2 STAT5A STAT6 STC1 STC2 STIL STMN1 STOM STON2 STOX1 STS SUFU SUGP2 SUPV3L1 SUV39H1 SVEP1 SYNE3 SYNGAP1 SYNM SYNPR SYPL2 SYT1 TACC3 TAF6L TAL2 TANC1 TAOK3 TAP1 TAP2 TAPBP TAPBPL TBC1D13 TBC1D15 TBC1D16 TBC1D17 TBC1D20 TBKBP1 TBX2 TCEAL5 TCF19 TCIRG1 TCN2 TDO2 TECR TENM4 TENT5A TEX10 TEX2 TEX264 TFAP2A TFAP4 TFPI2 TGFB1 TGFBR3 TGM2 THEM6 THEMIS2 THRA THSD4 TICRR TIMELESS TIMP4 TIPE3 TLE1 TLR4 TM4SF19 TMCC3 TMEM116 TMEM119 TMEM121B TMEM126B TMEM127 TMEM129 TMEM132A TMEM140 TMEM143 TMEM144 TMEM171 TMEM178B TMEM186 TMEM192 TMEM201 TMEM229B TMEM255A TMEM26 TMEM268 TMEM35A TMEM38B TMEM60 TMEM81 TMEM94 TMT1A TMTC1 TMTC2 TNFRSF14 TNRC18 TNRC6B TNRC6C TOM1 TONSL TOP2A TOP2B TOP3B TP53BP2 TPP1 TPRN TPX2 TRABD2A TRANK1 TRERF1 TRH TRIB1 TRIL TRIM25 TRIM47 TRIM62 TRIM69 TRIM71 TRPM3 TRPM7 TRUB2 TSC1 TSC22D4 TSHZ1 TSKU TSPAN14 TTC9C TTYH1 TUBB4A TYRO3 TYSND1 UBA7 UBALD2 UBAP1L UBAP2L UBE2C UBE2L6 UBE2T UBQLN2 ULK3 UNC5D UNC93B1 USF2 USP19 USP3 USP32 USP33 USP36 USP51 USP54 UST UTP25 VAT1L VAV3 VEGFB VPS11 VPS13C VPS26C VSIG10 VWA5A WASHC2C WASHC5 WDR19 WDR24 WDR62 WDR7 WFIKKN1 WHRN WIPF3 WNT3 XAB2 XKR5 XRCC1 XYLT1 YBX3 ZBTB12 ZBTB40 ZC3H12C ZCCHC14 ZCCHC3 ZFP36L1 ZFYVE1 ZFYVE26 ZIC1 ZKSCAN5 ZMAT4 ZMIZ1 ZNF106 ZNF114 ZNF132 ZNF227 ZNF253 ZNF280B ZNF350 ZNF362 ZNF384 ZNF385B ZNF425 ZNF490 ZNF554 ZNF557 ZNF57 ZNF592 ZNF622 ZNF669 ZNF675 ZNF689 ZNF768 ZNF862 ZSCAN12 ZSWIM8 ZWINT

Column: 41467_2025_62995_MOESM6_ESM.xlsx-Figure_3H-Only_in_Down_by_Aβ42_before_priming_in_APOE4_astrocytes_1321_genes
Genes (1218): AAK1 AANAT AARD AASDH ABAT ABCA1 ABCA13 ABCA7 ABCA8 ABCB6 ABCC4 ABCC6 ABCG1 ABHD14A ABHD14B ABHD16B ABTB3 ACACB ACADS ACADSB ACP2 ACP6 ACSBG1 ACSL1 ACSS3 ADA ADAM28 ADAM8 ADAMTS18 ADAMTS9 ADAR ADCY9 ADCYAP1R1 ADD3 ADGRB3 ADGRG1 ADGRL1 ADGRL4 ADHFE1 AGAP1 AGAP9 AGO2 AGRN AK4 AKAP11 AKAP19 AKAP6 AKAP7 AKAP9 AKR1C1 ALDH1A1 ALDH3A2 ALDH3B1 ALDH5A1 ALG10 ALK ALMS1 ALPK1 AMPD3 AMY2B ANGPT2 ANK1 ANK2 ANKRD35 ANKRD36 ANKRD36B ANKRD45 ANO5 ANPEP AOAH AP1S3 APCDD1 APOBEC3D APOBEC3F APOBEC3G APOC1 APOE APOL1 APOL2 APOL3 APOL6 ARFGEF3 ARHGAP11B ARHGAP18 ARHGAP21 ARHGAP26 ARHGAP28 ARHGAP29 ARHGAP33 ARHGAP4 ARHGAP42 ARHGAP5 ARHGAP6 ARHGEF11 ARHGEF12 ARHGEF17 ARK2C ARL5B ARMC12 ARMH1 ARRDC2 ARRDC3 ARSD ASAP1 ASF1A ASIC1 ASTN1 ASXL2 ATAD2 ATF7IP ATG13 ATG16L2 ATOH8 ATP1A1 ATP1A2 ATP6V1E2 ATP8A1 ATXN7 ATXN7L1 AXIN2 B2M B3GALNT1 BAALC BARD1 BBOX1 BBX BCAM BCAN BCL2L11 BCL2L13 BCLAF3 BCO1 BIRC6 BLTP1 BLTP3A BPI BRAF BRCA1 BRCA2 BRIP1 BSN BST2 BTBD17 BTBD8 BTG1 BTN3A1 BTN3A2 BTN3A3 C18orf54 C1QTNF1 C1R C1S C1orf115 C1orf21 C1orf226 C2CD3 C3 C6orf62 C7 CA11 CA12 CACNB4 CACNG7 CACNG8 CADM3 CADM4 CADPS2 CALB1 CALCOCO2 CAMK2A CARD16 CARD6 CARF CASP1 CASP4 CASP7 CASS4 CASTOR1 CCDC102A CCDC102B CCDC136 CCDC14 CCND3 CCSAP CD248 CD36 CD38 CD40 CD47 CD68 CD74 CD82 CDC14B CDC42BPA CDC42EP4 CDCA7L CDK18 CDKL5 CELSR2 CEND1 CENPK CEP135 CEP72 CFAP263 CFB CFH CFLAR CH25H CHD6 CHI3L2 CHIC1 CHN2 CHRDL1 CHRFAM7A CHRNA7 CHST15 CILK1 CIMAP1B CIT CLASP1 CLDN11 CLU CMPK2 CMYA5 CNOT6L CNTN1 CNTNAP1 CNTNAP3 COL21A1 COL25A1 COL5A3 COLGALT2 CORO6 COXFA4L3 CP CPD CPEB2 CPNE4 CPS1 CPT1A CPVL CREBZF CREG1 CRY2 CRYAB CSF1 CSGALNACT1 CST3 CTSD CTSO CTSS CX3CL1 CXCL11 CXCL16 CXorf38 CYB5R2 CYGB CYP1B1 CYP2J2 CYP4V2 CYP4X1 CYP7B1 CYRIA DACH1 DAPK2 DCAF16 DCLK1 DCN DDIT4 DDIT4L DDX60 DDX60L DENND6B DERA DGLUCY DHRS3 DHX58 DISP2 DLG2 DLK1 DLL1 DMBX1 DMC1 DMXL1 DMXL2 DNAH1 DNAJA4 DNER DNMBP DOCK10 DOCK4 DOK3 DOP1B DPF3 DPP4 DPY19L2 DRC10 DRC8 DSEL DST DTNA DTX1 DTX3L E2F2 EBF1 EBI3 ECHDC2 ECRG4 EDNRA EFHC2 EGF EGFR EIF2AK2 ELOVL2 EML2 ENGASE ENHO ENO3 ENPEP ENPP2 ENTPD2 EPAS1 EPB41L4A EPB41L4B EPHA4 EPHB1 EPHX2 EPOR EPS8 EPSTI1 ERBB4 ERI2 ESCO2 ESPL1 ESR2 ETNK2 ETNPPL ETV1 ETV7 EVC EXO1 EXOG FAAH FABP4 FAIM2 FAM107A FAM111A FAM13A FAM169A FAM181B FAM185A FAM43A FAM50B FANCC FANCM FAR2 FAT3 FAT4 FAXDC2 FBLN7 FBXO32 FBXO41 FEM1C FGD4 FGF12 FGF2 FIBIN FIGNL1 FKBP5 FKTN FLI1 FLRT2 FLT3LG FMN2 FMNL1 FMO3 FMO4 FMO5 FNDC3A FOXG1 FRMD4B FRYL FSD2 FSIP2 FUCA1 FXYD5 FYN FZD1 FZD7 G0S2 G2E3 GAA GABBR1 GABBR2 GABPB2 GADD45A GALNT12 GAREM1 GARIN1A GAS2 GATA3 GBP2 GBP5 GCC2 GCHFR GDAP1 GDPD2 GEN1 GFRA1 GGT1 GGT5 GGT7 GHDC GJD3 GLCE GLIS1 GLUD2 GMPR GNAI1 GNB3 GNPDA2 GOLGA6L10 GOLGA6L9 GOLGA8A GOLGA8B GPD2 GPM6A GPM6B GPR135 GPR173 GPR37 GPRIN1 GRAMD1B GREB1L GRIA2 GRIA3 GRK4 GRM8 GRN GSAP GSDMD GSR GUCY1A2 GUSB GZMA H1-2 H2AC17 H2AC6 H2AC8 H2AJ H2BC12 H2BC21 H2BC5 HACD4 HAP1 HAPLN2 HCN2 HECTD2 HECTD4 HELLS HELZ HELZ2 HENMT1 HERC5 HERC6 HEY1 HFE HIF3A HIPK2 HLA-A HLA-B HLA-C HLA-DRA HLA-E HLA-F HLA-G HMGCS2 HMMR HNMT HPSE HSD17B11 HSD17B8 HSPB6 HTATIP2 HTR7 HTRA3 HTT HUNK HUWE1 HYCC2 ICE2 IDO1 IFI16 IFI27 IFI27L1 IFI30 IFI35 IFI44 IFI44L IFI6 IFIH1 IFIT1 IFIT2 IFIT3 IFIT5 IFITM1 IFITM2 IFITM3 IFNGR1 IGF2BP3 IGFBP6 IGFBPL1 IGSF1 IKBKE IKZF2 IKZF5 IL15RA IL18R1 IL1R1 IL34 IL4I1 IL6R IL7 IMPA2 INO80D INSYN2B INTS7 IP6K3 IRAK1BP1 IRAK2 IRAK3 IRF9 IRX5 ISG15 ISG20 ITFG1 ITGA10 ITGA2 ITM2B ITPR1 ITPR2 ITPRID2 JADE2 JAK2 JMJD1C JMY KANTR KAT2B KAT6B KCNA1 KCNAB2 KCND1 KCND2 KCNJ6 KCNK2 KCNQ5 KCTD12 KCTD16 KIAA1755 KIF21A KIF5A KIF5C KITLG KLF9 KLHDC9 KLHL14 KLHL4 KLRC2 KLRC3 KLRK1 KMT2A KMT2C KMT2D KNTC1 KSR1 KYNU LAG3 LAMA2 LAMB3 LANCL1 LAP3 LAPTM5 LCOR LENG8 LGALS3BP LGALS9 LGI1 LGI3 LGMN LIFR LIN7A LMBRD2 LMLN LMO2 LMTK2 LNPEP LNX1 LRATD1 LRP4 LRP5 LRRC10B LRRC34 LRRC8B LSAMP LY6E LY75 LY96 LYPD1 LYPLAL1 LYRM7 MAMDC2 MAN1C1 MAN2A1 MANEAL MANSC1 MAOA MAP1A MAP3K5 MAPK10 MAPK13 MARCHF6 MAST4 MATN2 MCFD2 MCM8 MDGA1 MDK MED13 MEF2C MELTF MFAP4 MGAT5B MGST1 MIA2 MICALL2 MIER3 MIGA1 MILR1 MINDY1 MKI67 MKLN1 MME MMP13 MMP28 MMP7 MMS22L MOCOS MOV10 MPHOSPH9 MPP2 MPV17L MRM1 MRO MST1 MT1E MVB12A MX1 MX2 MYCBP2 MYO5C MYSM1 MZF1 N4BP2 N4BP2L1 NAALAD2 NAMPT NAP1L2 NAV2 NBEAL1 NCAM2 NCKAP5 NCOA2 NCOA3 NDST3 NDST4 NEBL NEFH NEK8 NEXN NF1 NFIA NHLRC2 NIBAN1 NID2 NIPAL2 NIPAL3 NKD1 NLRC5 NMI NMU NOS1AP NOTCH2 NOVA1 NOXA1 NPTX2 NPY NQO1 NR1D2 NR2F1 NR3C1 NRCAM NRP1 NT5E NTNG1 NTNG2 NTRK2 NUDT13 NUMA1 NXPH1 OAS1 OAS2 OAS3 OASL ODAD2 OGA OGDHL OGT OLFM2 OLFML3 OMA1 OTX1 P2RX4 P2RX6 P2RY1 P3H2 PABIR2 PABPC1L PABPC5 PAG1 PALM2AKAP2 PAN3 PAPLN PARM1 PARP10 PARP12 PARP14 PARP8 PARP9 PATJ PCBP3 PCDH17 PCDH18 PCDH20 PCDH7 PCDH8 PCDH9 PCDHB13 PCLO PCNX1 PDE3A PDE7B PDE8A PDE8B PDGFRA PDGFRL PDZD2 PEAR1 PECAM1 PER2 PHACTR1 PHC3 PHEX PHF11 PHIP PIGK PIGP PIGZ PIK3AP1 PIK3R1 PIR PITPNC1 PITPNM2 PIWIL4 PJA2 PLA2G4A PLA2G4C PLAAT4 PLAC9 PLAG1 PLAGL1 PLCB1 PLCD4 PLD1 PLD5 PLEKHA6 PLEKHG4 PLEKHH1 PLEKHH2 PLPP3 PLPPR1 PLSCR1 PLXNA2 PNMT PNPLA7 PNPT1 PNRC1 PODN POLE POLK POLQ POU2F1 POU3F2 PPARG PPEF1 PPFIA2 PPL PPM1K PPM1L PPP1R1B PPP1R9A PPP2R2B PRELID2 PREX1 PRIM1 PRKCE PRKCQ PRKN PROCA1 PROX1 PRRT3 PRTFDC1 PRTG PRUNE2 PSD3 PSD4 PSMB8 PSMB9 PSMG4 PTAR1 PTCHD4 PTGDS PTGES PTGFR PTGR2 PTGR3 PTK2B PTN PTP4A3 PTPN18 PTPRN PTPRZ1 PTX3 PXYLP1 RAB27B RAB30 RAB39A RAB8B RAD51AP1 RADX RALGAPA1 RAPGEF6 RASSF4 RASSF8 RBL1 RBM12B RBM43 RBMS3 RDH10 RDX RENBP REPS2 RFC3 RGMB RHOU RICTOR RIGI RILP RIPOR2 RIPPLY1 RMDN2 RMI2 RNF150 RNF175 RNF213 RNPC3 RORA RORB RPP25L RRM2 RSAD2 RSPO3 RSRP1 RTKN2 RTL3 RTN4RL1 RTP4 S100B S1PR3 SACK1H SAMD5 SAMD8 SAMD9 SAMD9L SAMHD1 SASH1 SCARB2 SCG2 SCIN SCN5A SCPEP1 SDC3 SDC4 SDSL SEC31B SECISBP2L SECTM1 SELENBP1 SELENOP SEMA3A SEMA3E SEMA6D SEPSECS SERPINA1 SERPINA3 SERPINB9 SERPINF1 SERPING1 SERPINI1 SESN3 SETD7 SETX SFT2D2 SFXN2 SFXN5 SH3GL2 SHANK3 SHFL SIK3 SIL1 SIPA1L2 SIRT4 SKIDA1 SLAMF8 SLC10A7 SLC12A2 SLC13A5 SLC16A5 SLC22A23 SLC24A1 SLC25A27 SLC25A45 SLC26A11 SLC2A13 SLC30A1 SLC35A3 SLC37A1 SLC38A6 SLC39A11 SLC40A1 SLC44A1 SLC44A5 SLC46A3 SLC4A10 SLC4A11 SLC67A1 SLC6A9 SLC7A11 SLC7A2 SLC7A8 SLC9A9 SLCO2A1 SLFN13 SLITRK3 SLITRK4 SMAD3 SMAD9 SMAP2 SMG1 SMIM1 SMIM10 SMN1 SNCAIP SNCG SNED1 SNX18 SOCS2 SORL1 SOX6 SP100 SP110 SP140L SP4 SP8 SPAG1 SPARCL1 SPATA18 SPATA31H1 SPATA6 SPEN SPIN3 SPINK5 SPRED1 SPRY1 SQOR SRGAP1 SRGN SRPX SSBP2 SSTR2 ST3GAL5 ST6GALNAC2 ST8SIA2 STAMBPL1 STARD13 STAT1 STAT5A STAT6 STC1 STEAP2 STIM1 STK10 STK32A STOX1 STS STX16 STX17 STXBP2 SULT1A1 SULT1B1 SULT1E1 SUSD2 SVEP1 SVIL SYNJ1 SYNPR SYT1 SZT2 TAF4B TAOK1 TAP1 TAP2 TAPBP TAPBPL TBC1D32 TBX2 TBXAS1 TCF12 TCF19 TCIM TCN2 TDO2 TDRD7 TECTA TEFM TENM1 TENM4 TENT5A TET2 TFPI TFPI2 TGFBR2 TGM2 THNSL2 THRA THRB THSD4 THSD7A TIMP1 TIMP4 TLR2 TLR3 TLR4 TLR6 TM4SF18 TMCO4 TMEM100 TMEM131 TMEM143 TMEM171 TMEM178B TMEM205 TMEM220 TMEM229B TMEM255A TMEM35B TMEM37 TMEM38B TMEM62 TMT1A TMTC1 TNFAIP2 TNFAIP3 TNFAIP6 TNFRSF14 TNFRSF18 TNFRSF1B TNFRSF21 TNFSF13B TPCN2 TRABD2A TRANK1 TRIL TRIM14 TRIM17 TRIM22 TRIM25 TRIM33 TRIM34 TRIM38 TRIM45 TRIM52 TRIM6 TRIM66 TRIM9 TRMT13 TRMT9B TRPC3 TRPM3 TSC22D1 TSHZ1 TSKU TSPAN32 TSPYL2 TTBK2 TTC28 TTC32 TTC39A TUG1 TWIST1 TWIST2 TYMP UBA7 UBASH3B UBD UBE2L6 UBL3 UBR1 UBXN7 UNC5C UNC5D UNC80 UNC93B1 USP18 USP6NL UTRN UVSSA VAMP2 VILL VPS13A VPS13B VPS13D VSIG10L VSTM2L VWA5A WASL WDFY3 WDR17 WDR27 WDR76 WDR90 WIPF3 WSB1 XAF1 XKR5 XRCC2 XRN1 ZBTB16 ZBTB20 ZBTB26 ZBTB37 ZC3H12C ZC3H6 ZCWPW2 ZDHHC15 ZEB2 ZFP36L1 ZFP36L2 ZFPM2 ZFYVE28 ZHX3 ZMAT1 ZMAT4 ZMYM1 ZMYND12 ZMYND8 ZNF100 ZNF107 ZNF138 ZNF154 ZNF217 ZNF221 ZNF233 ZNF267 ZNF273 ZNF326 ZNF334 ZNF385B ZNF395 ZNF418 ZNF429 ZNF436 ZNF442 ZNF460 ZNF462 ZNF467 ZNF506 ZNF514 ZNF518A ZNF528 ZNF546 ZNF573 ZNF575 ZNF587 ZNF594 ZNF608 ZNF610 ZNF681 ZNF718 ZNF730 ZNF732 ZNF737 ZNF772 ZNF808 ZNF844 ZNF85 ZNF90 ZNF91 ZNFX1
